Paper: PMC12055110
Gene lists read by software from the paper's tables and supplementary files (Rummagene). Names were converted to human gene symbols, whatever the organism studied; row order is not kept.

Column: medi-104-e42171.nxml-Table_2-Outcome
Genes (7): FABP1, FABP12, FABP2, FABP3, FABP4, FABP6, FABP9

Column: medi-104-e42171.nxml-Table_3-Outcome; medi-104-e42171-s002.docx-0-Exposure
Genes (8): FABP1, FABP12, FABP2, FABP3, FABP4, FABP5, FABP6, FABP9
